Paper: PMC8571348
Source: Rummagene, which extracts columns of genes from supplementary tables. Genes are given as human symbols even where the study used another organism, and not in the table's order.

Column: 41467_2021_26720_MOESM4_ESM.xlsx-Fig_1f_qPCR_raw_data-Ct_values; 41467_2021_26720_MOESM4_ESM.xlsx-Fig_1g_qPCR_raw_data-Ct_values
Genes (8): ALDH4A1 GAPDH HMBS HPRT1 PIAS1 RPL13A STIM1 TBP
